Source: Rummagene, which extracts columns of genes from supplementary tables. Genes are given as human symbols even where the study used another organism, and not in the table's order.

Genes (1120): A2M, AACS, ABCC9, ABCD2, ABCF1, ABCF2, ABCF3, ABHD12, ABHD17B, ABL1, ABL2, ABTB2, ACAA2, ACACA, ACACB, ACAD8, ACADVL, ACAN, ACD, ACER2, ACER3, ACLY, ACO1, ACOX1, ACSF2, ACSL1, ACSL4, ACSL5, ACSS2, ACVR1B, ACVR1C, ADAM12, ADAM15, ADAM28, ADAMTS14, ADAMTS4, ADAMTS6, ADAMTS9, ADAMTSL1, ADARB1, ADIPOQ, ADIRF, ADRA2A, AFAP1L1, AGO4, AGPAT2, AGPAT4, AGPAT5, AGT, AIFM2, AIMP2, AK1, AK4, AKAP12, AKAP6, AKIRIN1, AKIRIN2, AKR1C2, ALAS1, ALDOC, ALPK2, AMD1, AMMECR1L, AMZ1, ANGPT4, ANK3, ANKRD53, ANO3, ANO6, AOC2, AOC3, APBB1, APEX2, APH1A, APMAP, APOL6, ARHGEF37, ARHGEF4, ARHGEF40, ARID1A, ARRDC3, ASAP2, ASB8, ASPNAT, ATP1B3, ATP2B1, ATP6V0A2, ATP8B4, ATXN1, AUTS2, AVPI1, B3GALNT1, B3GALNT2, B4GALT1, B4GALT5, BAG1, BAIAP2, BBOX1, BCAP31, BCAS4, BCL2, BCL2L1, BCL2L2, BDNF, BEND3, BICD2, BIRC3, BMP2, BMP8A, BMS1, BNC1, BNIP3, BPNT2, BRD2, BRI3BP, BRSK2, BTG2, BYSL, BZW1, BZW2, C19orf73, C1GALT1C1, C5AR1, C5AR2, C6, C6orf62, C7, CA5B, CAB39, CABIN1, CABLES2, CACNB2, CADM3, CALCOCO2, CAMKK1, CAMSAP1, CASP9, CBFB, CCDC137, CCDC47, CCDC50, CCDC59, CCDC68, CCDC86, CCL2, CCL20, CCNE1, CCNH, CCNL1, CCNT1, CCT3, CD14, CD24, CD274, CD320, CD36, CD83, CDC42SE2, CDH3, CDH6, CDK17, CDK6, CDKN2C, CDO1, CDV3, CEBPA, CEBPZ, CELF2, CERKL, CETN2, CFI, CHAMP1, CHCHD10, CHD4, CHD7, CHI3L2, CHMP1B, CHN1, CHSY1, CIDEC, CLCA2, CLDN1, CLEC3B, CLMN, CLMP, CLU, CMIP, CMKLR1, CMSS1, CNIH2, CNTNAP1, COA7, COL14A1, COL15A1, COL4A1, COL4A2, COL8A2, COLEC12, COPRS, COPS4, COTL1, COX14, CPA4, CPM, CPXM2, CRABP2, CRB1, CREM, CRISPLD2, CS, CSGALNACT1, CSNK1D, CSRNP2, CSRP2, CTCF, CTDSP2, CTH, CTXN1, CYB5A, CYCS, CYTH3, DAPK1, DCBLD2, DCUN1D2, DCUN1D3, DCUN1D5, DDX10, DDX17, DDX18, DDX21, DDX27, DDX31, DDX42, DDX56, DECR1, DGAT1, DGAT2, DGKD, DHRS11, DHRS7B, DHX33, DHX37, DHX40, DIS3L, DKC1, DLAT, DLD, DLX1, DLX2, DLX3, DLX5, DLX6, DMPK, DNAJA3, DNAJC1, DNAJC16, DNAJC25, DNAJC3, DNAJC5, DNMBP, DNTTIP2, DPH2, DRAM2, DUSP16, DUSP2, DUSP4, DUSP5, DUSP6, DYNC1I2, DZIP1L, ECHDC1, EDNRA, EED, EFHD1, EGLN1, EIF1AD, EIF2A, EIF2AK3, EIF2S1, EIF3B, EIF3J, EIF4A3, EIF4E, ELAPOR2, ELAVL2, ELFN1, ELFN2, EMC1, EMILIN3, ENC1, ENG, ENPEP, EPB41, EPB41L1, EPDR1, EPGN, EPHA4, EPHB1, EPPK1, EPS8, ERLIN1, ERMN, ERN1, ETFDH, EVL, EWSR1, EXOSC2, F11R, F3, FAABTP, FABP4, FAH, FAM107B, FAM120C, FAM131A, FAM13A, FAM13C, FAM167A, FAM171A1, FAM216A, FAM219B, FAM222A, FAM47E, FAM47E-STBD1, FAM53B, FARSA, FASN, FASTKD4, FASTKD5, FAT4, FBXO32, FBXO45, FBXO8, FEM1C, FER, FEZ2, FGF2, FHDC1, FITM2, FKBP4, FLG, FMO3, FNDC3A, FNDC5, FOXO3, FOXO4, FRMD3, FRY, FSIP1, FUS, FZD2, GABPB1, GALNT16, GALNT2, GALNT4, GANAB, GAP43, GCAT, GCC1, GCH1, GCLM, GEMIN4, GEMIN5, GFM1, GFPT2, GID8, GJA5, GK5, GLCCI1, GLDN, GNA12, GNL3, GNPNAT1, GOLGA2, GPAM, GPATCH11, GPATCH4, GPCPD1, GPD1, GPHRA, GPI, GPR155, GPR161, GPR39, GPRC5A, GRAMD1A, GREM2, GRPEL1, GRPEL2, GRWD1, GSPT1, GSTM2, GSTO2, GTF2H3, GTPBP4, GYG2, GZF1, HADH, HAPLN1, HBEGF, HDAC4, HDAC5, HECTD2, HEPH, HERC4, HES1, HES4, HILPDA, HIVEP3, HK2, HOMER1, HS6ST1, HSD11B1, HSD17B11, HSDL2, HSPA14, HSPB3, HSPB6, HTATSF1, ICAM5, ID1, ID4, IFNE, IGF1, IL1R2, IL27RA, IL36R, IL6, IMP4, IMPA2, ING2, INMT, INPP5A, INPP5K, INSIG2, IPO4, IPPK, IRAG1, IRAK3, ISCA1, ISG20, ISG20L2, ISLR2, ISYNA1, ITGA7, ITGA9, ITIH5, ITPRIP, IVNS1ABP, JARID2, JKAMP, JOSD1, KANSL2, KBTBD2, KBTBD8, KCND3, KCNG1, KCNH1, KCNIP2, KCNK2, KCNQ3, KCNT2, KCTD12, KCTD5, KDM4D, KIAA0040, KIF13B, KIF2A, KLB, KLC2, KLF10, KLF13, KLF4, KLHDC2, KLHDC8B, KLHL18, KLHL2, KLHL26, KLHL30, KLHL31, KMO, KRI1, KRT4, KSR1, L2HGDH, LAMA4, LARP4, LARP4B, LBP, LEAP2, LETM1, LIF, LIN7C, LMBR1, LNPEP, LOC728392, LOXL2, LPCAT1, LPCAT3, LPIN2, LPIN3, LPL, LRP10, LRP4, LRRC15, LRRC4, LRRC41, LRRC47, LRRC8B, LRRC8C, LSAMP, LSG1, LTBP3, LTV1, LUC7L, LYAR, LYPD1, MAF1, MAK16, MAOA, MAP2, MAP2K2, MAP3K10, MAP3K4, MAP3K8, MAP7, MAPK8IP1, MARS2, MATCAP1, MB21D2, MBD2, MBD4, MDK, ME1, MEST, METAP2, METTL1, METTL3, MFAP4, MFSD12, MFSD2A, MIA3, MIF4GD, MIOS, MLLT11, MLXIP, MMP16, MOAP1, MOB1B, MOCS1, MOCS3, MOXD1, MRO, MRTO4, MSRB1, MSTO1, MT1E, MT1M, MT1X, MTERF3, MTFMT, MTMR10, MUC13, MUL1, MVD, MXI1, MXRA7, MYBBP1A, MYC, MYH11, MYLIP, MYOM1, MYOZ2, MYPN, MYZAP, N4BP2L2, NAT10, NCBP1, NCKAP1L, NCS1, NECAB3, NEDD4, NFATC2, NFIX, NFKB1, NFKB2, NGFR, NHLRC3, NHSL1, NHSL2, NIFK, NIN, NIP7, NKX3-1, NLGN1, NLGN2, NLN, NOB1, NOC2L, NOC3L, NOC4L, NOL11, NOL6, NOLC1, NOM1, NOP16, NOP2, NOP56, NOP58, NOTCH2, NOTCH3, NPR1, NR1H3, NR3C1, NR4A1, NR4A3, NRCAM, NRIP1, NRP1, NRXN3, NSDHL, NSMF, NSUN2, NT5C3A, NT5DC3, NTRK2, NUDT13, NUDT19, NUDT3, NUFIP1, NUMB, NUPR1, NXF1, NXT1, OAS1, ODC1, OGFOD1, OLFML2A, OR51E2, ORC1, OSBP2, OSBPL11, OSBPL3, OTUD3, P4HA2, P4HA3, PA2G4, PACS1, PACSIN2, PAFAH1B3, PAG1, PAK1IP1, PAK2, PALB2, PALMD, PANX1, PARM1, PARS2, PAXBP1, PCK1, PCOLCE2, PDCD11, PDE11A, PDE3A, PDE3B, PDE4D, PDE8A, PDE8B, PDIK1L, PDK3, PDLIM4, PDPN, PDZD8, PEAK1, PECR, PER1, PER2, PES1, PEX19, PEX2, PEX5L, PFKFB3, PFKP, PGAM5, PGAP1, PGBD1, PGM2L1, PHF20, PHLDA1, PI16, PIGW, PIK3R3, PINX1, PIP5K1C, PITHD1, PITPNB, PITPNC1, PITPNM2, PITRM1, PLA2G12A, PLAT, PLCL2, PLCXD3, PLEKHH1, PLIN1, PLIN4, PLOD2, PLXDC1, PLXNA2, PMAIP1, PMEPA1, PMPCA, PNN, PNO1, PNPLA2, PNPLA3, POC1B-GALNT4, POFUT1, POLR1A, POLR1B, POLR1C, POLR2D, POLR2H, POLR3F, POLR3K, POM121C, PPAN, PPARA, PPARG, PPARGC1A, PPARGC1B, PPAT, PPP1R12B, PPP1R14A, PPP1R14C, PPP1R36, PPP1R8, PPP2R1B, PPP2R5C, PPTC7, PRDM16, PRELP, PRKAB1, PRKAR2B, PRKD1, PRKDC, PRMT2, PRPF4, PRPS1, PRPSAP1, PRR3, PRR5, PRRG4, PRTG, PSG4, PSMD12, PSME3, PSPC1, PTDSS1, PTGER3, PTGFRN, PTGS2, PTK2B, PTN, PTP4A1, PTPN1, PTPRJ, PTPRO, PUS1, PVR, PWP2, PXYLP1, PYGB, QSOX2, RABGAP1, RABGGTB, RALB, RALBP1, RANBP2, RAP1GAP2, RAPH1, RBAK, RBL2, RBM12, RBM14, RBM14-RBM4, RBM17, RBM24, RBM33, RBM38, RBM39, RCE1, RCL1, RCOR1, RDH5, RELB, RETSAT, RFTN1, RFTN2, RGS2, RGS5, RHOF, RILPL2, RIMKLB, RIMS2, RIN1, RIOK1, RIOK2, RND3, RNF125, RNF141, RNF152, RNF19A, RNF25, RNF34, RNF4, RNPS1, ROBO1, RPL36A, RPP14, RPS6KA2, RPUSD2, RRN3, RRP1, RRP12, RRP15, RRP1B, RRP36, RRP9, RRS1, RSPO1, RSPO3, RSRC2, RTN3, RUNDC1, RUVBL1, SAMD11, SAMD4A, SAMD9, SAR1B, SCAMP5, SCARA5, SCD, SCO2, SDC1, SDC2, SDC3, SDC4, SDE2, SECTM1, SELPLG, SEMA3C, SEMA3G, SERINC3, SERPINB2, SFRP1, SGK1, SGTB, SHB, SHISA2, SHMT1, SHROOM2, SIGMAR1, SIK1, SIK2, SIK3, SIPA1L2, SIX2, SLBP, SLC10A3, SLC12A7, SLC16A2, SLC18A2, SLC19A2, SLC19A3, SLC20A1, SLC22A23, SLC22A4, SLC22A5, SLC25A1, SLC25A15, SLC25A17, SLC25A20, SLC25A30, SLC25A51, SLC2A13, SLC2A4, SLC2A4RG, SLC35B1, SLC35E1, SLC35E4, SLC38A12, SLC38A4, SLC38A6, SLC39A6, SLC3A2, SLC6A17, SLC6A9, SLC7A1, SLC7A5, SLC7A7, SLMAP, SMAD1, SMC5, SMIM13, SMOX, SNAP23, SNRNP35, SNRNP48, SNRPD1, SNRPF, SNTA1, SOCS2, SORBS1, SORT1, SOS1, SOWAHC, SPATA9, SPHK1, SPINT2, SPIRE1, SPNS2, SPTLC2, SRA1, SRCIN1, SRD5A1, SRPRB, SRR, SRSF2, SRSF7, SRXN1, SS18L1, SS18L2, SSTR1, ST3GAL1, ST3GAL6, STAC2, STAMBPL1, STAT2, STAT4, STAT5A, STBD1, STC1, STC2, STEAP2, STIP1, STK3, STON1-GTF2A1L, STX7, SUB1, SUCLA2, SURF6, SWAP70, SYAP1, SYNE1, SYNPO2, SYPL2, SYTL3, SYTL4, TACC2, TANC2, TANK, TBX3, TCEAL3, TCEAL4, TCF4, TCF7L2, TENM3, TEX2, TEX261, TF, TFE3, TGFBI, TGM2, TGS1, THSD7A, TIGD2, TIMM22, TIMM50, TLE4, TM7SF2, TMBIM1, TMBIM4, TMED5, TMEM120B, TMEM135, TMEM168, TMEM170B, TMEM201, TMEM41A, TMEM53, TMEM63A, TMEM87A, TMEM97, TMTC1, TMX3, TNFAIP2, TNFAIP3, TNFRSF11A, TOE1, TOM1, TOM1L1, TOP1, TPD52L2, TPRG1L, TPRN, TRABD2A, TRAF3IP2, TRAFD1, TRMT6, TRNT1, TRPC6, TSC22D1, TSPAN14, TSPYL2, TSPYL4, TSR1, TTC39B, TTC39C, TTC4, TTC9, TTI2, TTL, TUBB2A, TUBB3, TXLNG, TXNDC17, UBASH3B, UBE2E1, UBE2O, UBE2QL1, UBE3A, UBE3C, UBOX5, UBR5, UCK2, UCP2, UGGT1, UGT1A10, UHMK1, ULBP3, UNC50, UNKL, UPF1, UQCRC1, UQCRC2, URB1, URB2, USP2, USP31, USP36, USP38, USP45, USP53, USP7, USPL1, UTP15, UXS1, VAMP4, VCPKMT, VEGFA, VKORC1L1, VMA21, VPS4B, VSTM2L, WDFY3, WDR3, WDR43, WDR55, WDR89, WDTC1, WFS1, WNT5B, WNT7B, XIRP1, XPO5, YPEL3, YRDC, YTHDF2, ZBED3, ZBTB2, ZBTB24, ZBTB35, ZBTB47, ZBTB9, ZC3H12C, ZDBF2, ZFAND5, ZFC3H1, ZFPM2, ZHX3, ZKSCAN2, ZKSCAN5, ZKSCAN7, ZMYND19, ZNF117, ZNF134, ZNF195, ZNF200, ZNF23, ZNF239, ZNF263, ZNF273, ZNF28, ZNF347, ZNF442, ZNF462, ZNF468, ZNF469, ZNF473, ZNF551, ZNF557, ZNF584, ZNF597, ZNF746, ZNF92, ZNHIT6, ZNRF3, ZPR1, ZSWIM5
Column: 12864_2021_7584_MOESM3_ESM.xlsx-Sheet1-target_mRNA
Caption: modules, indicating its pivotal influence in the differentiation of BMSCs. Other hub miRNAs, including hsa-mir-**3**  Additional file 3

Genes (593): ABCF1, ABCF2, ABL2, ABTB2, ACAA2, ACACA, ACADVL, ACOX1, ACSF2, ACSL1, ACSL5, ACSS2, ACVR1B, ADARB1, ADRA2A, AFAP1L1, AGO4, AGPAT4, AGPAT5, AGT, AIFM2, AK4, AKAP12, AKIRIN1, ALDOC, AMD1, ANGPT4, ANKRD53, ANO3, ANO6, APBB1, APEX2, ARHGEF37, ARID1A, ARRDC3, ASPNAT, ATP1B3, ATP2B1, ATXN1, B4GALT1, B4GALT5, BCAS4, BCL2, BDNF, BEND3, BICD2, BMP2, BMS1, BNC1, BPNT2, BRI3BP, BRSK2, BTG2, BYSL, BZW1, BZW2, C19orf73, C1GALT1C1, C5AR1, C5AR2, C6orf62, CA5B, CAB39, CABIN1, CACNB2, CALCOCO2, CAMSAP1, CASP9, CBFB, CCDC47, CCDC59, CCDC68, CCDC86, CCL2, CCL20, CCNE1, CCNT1, CCT3, CD14, CD274, CD36, CDC42SE2, CDK17, CDK6, CDO1, CDV3, CEBPA, CFI, CHD4, CHI3L2, CHN1, CHSY1, CLCA2, CLDN1, CLEC3B, CLMN, CLU, COA7, COL15A1, COL4A1, COL4A2, COL8A2, COLEC12, CPA4, CPM, CRB1, CRISPLD2, CSGALNACT1, CTCF, CTDSP2, CTH, CTXN1, CYB5A, CYCS, DAPK1, DCBLD2, DCUN1D2, DCUN1D5, DDX10, DDX17, DDX18, DDX21, DDX31, DDX56, DECR1, DGAT1, DGAT2, DHRS11, DHRS7B, DHX33, DHX37, DKC1, DLD, DLX5, DMPK, DNAJA3, DNAJC1, DNAJC25, DNAJC3, DNMBP, DNTTIP2, DUSP16, DUSP2, DUSP5, DUSP6, ECHDC1, EED, EGLN1, EIF2A, EIF2AK3, EIF3B, EIF4A3, EIF4E, ELAPOR2, ELAVL2, EMILIN3, ENG, EPDR1, EPGN, EPHA4, F11R, F3, FAABTP, FABP4, FAM107B, FAM171A1, FAM219B, FASN, FASTKD4, FBXO45, FEM1C, FER, FGF2, FHDC1, FITM2, FLG, FMO3, FOXO3, FRMD3, GABPB1, GALNT4, GANAB, GCC1, GCH1, GEMIN4, GEMIN5, GFM1, GJA5, GLCCI1, GNA12, GNL3, GNPNAT1, GOLGA2, GPAM, GPATCH4, GPI, GPR155, GPR39, GPRC5A, GREM2, GRPEL2, GRWD1, GSPT1, GTF2H3, GTPBP4, HADH, HDAC5, HECTD2, HES1, HIVEP3, HSD11B1, HSD17B11, HSDL2, HSPB3, ICAM5, ID1, ID4, IGF1, IL1R2, IL27RA, IL6, ING2, INMT, INPP5A, INPP5K, IPO4, IPPK, IRAK3, ISCA1, ISG20, ITPRIP, IVNS1ABP, JARID2, JOSD1, KCND3, KCNH1, KCNK2, KCNT2, KCTD12, KCTD5, KIF13B, KIF2A, KLC2, KLF10, KLF13, KLF4, KLHL18, KRI1, KRT4, L2HGDH, LAMA4, LARP4, LBP, LEAP2, LETM1, LIF, LIN7C, LOXL2, LPCAT1, LPCAT3, LPIN2, LPIN3, LRP10, LRP4, LRRC15, LRRC4, LRRC41, LRRC47, LRRC8C, LSAMP, LSG1, LUC7L, LYAR, MAP2, MAP2K2, MAP3K4, MAP3K8, MAP7, MBD2, MBD4, MDK, METAP2, MFAP4, MFSD12, MFSD2A, MIA3, MIOS, MLLT11, MLXIP, MOAP1, MOB1B, MRO, MT1M, MTMR10, MVD, MXI1, MYBBP1A, MYC, MYLIP, MYPN, N4BP2L2, NCBP1, NECAB3, NEDD4, NFIX, NFKB1, NGFR, NHLRC3, NHSL1, NIN, NIP7, NKX3-1, NOB1, NOC2L, NOC3L, NOC4L, NOL11, NOL6, NOLC1, NOM1, NOP2, NOTCH2, NOTCH3, NPR1, NR3C1, NR4A1, NR4A3, NRP1, NRXN3, NSUN2, NT5C3A, NT5DC3, NTRK2, NUDT19, NUDT3, NUMB, NUPR1, OAS1, ORC1, OSBPL3, P4HA3, PA2G4, PAFAH1B3, PAG1, PAK1IP1, PAK2, PANX1, PCK1, PCOLCE2, PDCD11, PDE11A, PDE3B, PDE4D, PDE8B, PDIK1L, PDK3, PDZD8, PEAK1, PECR, PER1, PER2, PES1, PEX5L, PFKFB3, PFKP, PGAP1, PGM2L1, PHLDA1, PIP5K1C, PITHD1, PITPNC1, PITPNM2, PITRM1, PLIN4, PLOD2, PLXNA2, PMAIP1, PMPCA, PNN, PNO1, PNPLA2, PNPLA3, POC1B-GALNT4, POFUT1, POLR1A, POLR1B, POLR1C, POLR2D, POLR2H, POM121C, PPAN, PPARA, PPARGC1A, PPAT, PPP1R12B, PPP1R36, PPP2R1B, PPP2R5C, PPTC7, PRKD1, PRPS1, PRPSAP1, PRR3, PRRG4, PSMD12, PSME3, PTGFRN, PTGS2, PTK2B, PTP4A1, PTPN1, PTPRJ, PTPRO, PUS1, PVR, PWP2, PYGB, QSOX2, RABGAP1, RABGGTB, RAPH1, RBL2, RBM24, RCL1, RCOR1, RDH5, RELB, RGS5, RHOF, RILPL2, RIN1, RIOK1, RND3, RNF125, RNF141, RNF4, RNPS1, RRN3, RRP12, RRP15, RRP1B, RRP36, RRP9, RRS1, RSPO1, RSPO3, RSRC2, RUVBL1, SAMD11, SAMD4A, SCAMP5, SCARA5, SCD, SCO2, SDC3, SDC4, SDE2, SECTM1, SERPINB2, SFRP1, SGK1, SGTB, SHMT1, SIK1, SIPA1L2, SLBP, SLC10A3, SLC12A7, SLC19A2, SLC20A1, SLC25A1, SLC25A30, SLC2A13, SLC2A4, SLC2A4RG, SLC38A12, SLC38A6, SLC39A6, SLC3A2, SLC6A9, SLC7A1, SLC7A5, SMAD1, SMIM13, SNAP23, SNRPD1, SNRPF, SNTA1, SOCS2, SOS1, SOWAHC, SPATA9, SPHK1, SRPRB, STAC2, STAT2, STAT5A, STC2, STIP1, STON1-GTF2A1L, SUCLA2, SWAP70, SYNE1, SYNPO2, TACC2, TANC2, TANK, TCF4, TCF7L2, TENM3, TEX2, TF, TFE3, TGFBI, TGM2, TIMM50, TLE4, TM7SF2, TMBIM1, TMED5, TMEM135, TMEM168, TMEM170B, TMEM201, TMEM41A, TMEM53, TMEM87A, TMX3, TNFAIP2, TNFAIP3, TNFRSF11A, TOE1, TOM1L1, TOP1, TPD52L2, TRAF3IP2, TRAFD1, TRNT1, TRPC6, TSPAN14, TSPYL2, TSR1, TTC39B, TTI2, TTL, TUBB2A, TUBB3, TXLNG, UBE2E1, UBE2O, UBE3C, UBOX5, UCK2, UGGT1, UGT1A10, UHMK1, UPF1, UQCRC2, URB1, URB2, USP31, USP38, USP7, UTP15, VEGFA, VMA21, VPS4B, WDR3, WDR43, WDR55, WNT5B, XIRP1, XPO5, YRDC, ZBED3, ZBTB2, ZBTB24, ZBTB35, ZFPM2, ZHX3, ZKSCAN2, ZKSCAN7, ZNF117, ZNF134, ZNF195, ZNF200, ZNF23, ZNF347, ZNF468, ZNF551, ZNF584, ZNHIT6, ZNRF3
Column: 12864_2021_7584_MOESM3_ESM.xlsx-Sheet1-target_mRNA_1
Caption: modules, indicating its pivotal influence in the differentiation of BMSCs. Other hub miRNAs, including hsa-mir-**3**  Additional file 3

Genes (57): ATF1, ATF2, ATF3, ATF4, ATF5, ATF6, ATF7, CTCF, E2F1, E2F2, E2F3, E2F4, E2F5, E2F6, E2F7, EBF1, EGR1, FOS, FOSB, FOXA2, FOXO3B, GABPA, GATA1, HNF4A, JUN, JUNB, JUND, MAX, MEF2A, MYC, NFATC1, NFE2, NFIL3, NFKB1, NFKB2, NFYA, POU2F1, POU2F2, POU3F1, POU3F2, POU3F3, POU5F1, PPARG, REST, RXRA, SP1, SPI1, SREBF1, SREBF2, STAT4, TAL1, TBP, TCF3, TFAP2A, TFAP2C, USF1, YY1
Column: 12864_2021_7584_MOESM4_ESM.xlsx-Sheet1-TF
Caption: pivotal influence in the differentiation of BMSCs. Other hub miRNAs, including hsa-mir-335-5p, hsa-mir-16-5p, and has-mir-12**4**  Additional file 4

Genes (111): ARID3A, ARNT, BRCA1, CEBPB, CREB1, CTCF, E2F1, E2F4, E2F6, EGR1, ELF5, ELK1, ELK4, EN1, ESR1, ESR2, ESRRB, FEV, FOS, FOXA1, FOXA2, FOXC1, FOXD1, FOXF2, FOXI1, FOXL1, FOXO3, GABPA, GATA1, GATA2, GATA3, HINFP, HLF, HNF1B, HNF4A, HOXA5, INSM1, IRF1, IRF2, JUN, JUND, KLF4, KLF5, LHX3, MAX, MECOM, MEF2A, MYB, MYC, MYCN, NFATC2, NFIC, NFIL3, NFKB1, NFYA, NFYB, NHLH1, NKX2-5, NKX3-1, NKX3-2, NOBOX, NR2C2, NR2E3, NR2F1, NR3C1, NR4A2, NRF1, PAX2, PAX4, PAX5, PAX6, PBX1, PDX1, PLAG1, POU2F2, POU5F1, PPARG, PRDM1, PRRX2, REL, RELA, REST, RREB1, RUNX1, RUNX2, SOX10, SOX17, SOX2, SOX5, SOX9, SP1, SPIB, SPZ1, SREBF1, SREBF2, SRF, SRY, STAT1, STAT3, TBXT, TEAD1, TFAP2A, TFAP2C, TFCP2L1, TP53, TP63, USF1, USF2, YY1, ZFX, ZNF354C
Column: 12864_2021_7584_MOESM2_ESM.xlsx-Sheet1-TF
Caption: regulating the greatest number of the genes were highlighted in each module (Fig. 6). Hsa-mir-**2**  Additional file 2

Genes (1242): A2M, AACS, ABCC9, ABCD2, ABCF1, ABCF2, ABCF3, ABHD12, ABHD17B, ABL1, ABL2, ABTB2, ACAA2, ACACA, ACACB, ACAD8, ACADVL, ACAN, ACD, ACER2, ACER3, ACKR1, ACKR2, ACLY, ACO1, ACO2, ACOX1, ACSF2, ACSL1, ACSL4, ACSL5, ACSS2, ACVR1B, ACVR1C, ADAM12, ADAM15, ADAM28, ADAMTS14, ADAMTS4, ADAMTS6, ADAMTS9, ADAMTSL1, ADARB1, ADIPOQ, ADIRF, ADRA2A, ADRA2C, AFAP1L1, AGO4, AGPAT2, AGPAT4, AGPAT5, AGT, AIFM2, AIMP2, AK1, AK4, AKAP12, AKAP6, AKIRIN1, AKIRIN2, AKR1C2, ALAS1, ALDOC, ALPK2, ALX4, AMD1, AMMECR1L, AMZ1, ANGPT4, ANK3, ANKRD53, ANO3, ANO6, AOC2, AOC3, APBB1, APEX2, APH1A, APMAP, APOL6, ARHGAP20, ARHGEF37, ARHGEF4, ARHGEF40, ARID1A, ARID5A, ARRDC3, ASAP2, ASB5, ASB8, ASPNAT, ATP1B3, ATP2B1, ATP6V0A2, ATP8B4, ATXN1, AUTS2, AVPI1, B3GALNT1, B3GALNT2, B3GALT2, B4GALT1, B4GALT5, BAG1, BAIAP2, BBIP1, BBOX1, BCAP31, BCAS4, BCL2, BCL2L1, BCL2L2, BDNF, BEND3, BICD2, BIRC3, BLOC1S1, BMP2, BMP8A, BMS1, BNC1, BNIP3, BPNT2, BRD2, BRI3BP, BRSK2, BST2, BTG2, BYSL, BZW1, BZW2, C1GALT1C1, C1QTNF7, C4B, C5AR1, C5AR2, C6, C7, CA5B, CAB39, CABIN1, CABLES2, CACNB2, CADM3, CALCOCO2, CAMK1, CAMKK1, CAMSAP1, CASP9, CBFB, CCDC137, CCDC47, CCDC50, CCDC59, CCDC68, CCDC86, CCL2, CCL20, CCNE1, CCNH, CCNL1, CCNT1, CCT3, CD14, CD24, CD274, CD320, CD36, CD74, CD83, CDC42SE2, CDH24, CDH3, CDH6, CDK17, CDK6, CDKN2C, CDO1, CDV3, CEBPA, CEBPZ, CELF2, CERKL, CETN2, CFI, CHAMP1, CHCHD10, CHD4, CHD7, CHI3L1, CHI3L2, CHMP1B, CHN1, CHSY1, CIART, CIDEC, CLCA2, CLDN1, CLEC3B, CLMN, CLMP, CLU, CMIP, CMKLR1, CMSS1, CNIH2, CNTNAP1, COA7, COL14A1, COL15A1, COL4A1, COL4A2, COL8A2, COLEC12, COPRS, COPS4, CORIN, COTL1, COX14, CPA4, CPM, CPXM2, CRABP2, CRB1, CREM, CRISPLD2, CS, CSAD, CSGALNACT1, CSNK1D, CSRNP2, CSRP2, CTCF, CTDSP2, CTH, CTXN1, CYB5A, CYCS, CYTH3, DAPK1, DAW1, DBI, DCBLD2, DCUN1D2, DCUN1D3, DCUN1D5, DDX10, DDX17, DDX18, DDX21, DDX27, DDX31, DDX42, DDX56, DECR1, DGAT1, DGAT2, DGKD, DHRS11, DHRS7B, DHX33, DHX37, DHX40, DIS3L, DKC1, DLAT, DLD, DLX1, DLX2, DLX3, DLX5, DMPK, DNAJA3, DNAJC1, DNAJC16, DNAJC25, DNAJC3, DNAJC5, DNMBP, DNTTIP2, DPH2, DPYSL4, DRAM2, DUSP16, DUSP2, DUSP4, DUSP5, DUSP6, DYNC1I2, DZIP1L, ECHDC1, EDNRA, EDNRB, EED, EFHD1, EGLN1, EIF1AD, EIF2A, EIF2AK3, EIF2S1, EIF3B, EIF3J, EIF4A3, EIF4E, ELAPOR2, ELAVL2, ELFN1, ELFN2, EMC1, EMILIN3, EML2, ENC1, ENG, ENPEP, EPB41, EPB41L1, EPDR1, EPGN, EPHA4, EPHB1, EPPK1, EPS8, ERLIN1, ERMN, ERN1, ERV3-1, ETFDH, EVA1C, EVL, EWSR1, EXOSC2, F11R, F3, FAABTP, FABP4, FABP5, FAH, FAM107B, FAM120C, FAM131A, FAM13A, FAM13C, FAM167A, FAM171A1, FAM216A, FAM219B, FAM222A, FAM47E, FAM53B, FARSA, FASN, FASTKD3, FASTKD4, FASTKD5, FAT4, FBXO32, FBXO45, FBXO8, FCRL6, FEM1C, FER, FEZ2, FGF18, FGF2, FHDC1, FITM2, FKBP4, FLG, FLRT3, FMNL1, FMO2, FMO3, FNDC3A, FNDC5, FOSB, FOXO3, FOXO4, FRMD3, FRY, FSIP1, FUS, FZD2, G0S2, GABPB1, GALNT16, GALNT2, GALNT4, GANAB, GAP43, GBE1, GCAT, GCC1, GCH1, GCLM, GEMIN4, GEMIN5, GFM1, GFPT2, GGNBP2, GID8, GJA5, GK5, GLCCI1, GLDN, GNA12, GNL3, GNPNAT1, GOLGA2, GPAM, GPATCH11, GPATCH4, GPCPD1, GPD1, GPHRA, GPI, GPR155, GPR161, GPR39, GPR68, GPRC5A, GPT, GRAMD1A, GREM2, GRPEL1, GRPEL2, GRWD1, GSPT1, GSTM2, GSTO2, GTF2A1L, GTF2H3, GTPBP4, GYG2, GZF1, HADH, HAPLN1, HAS1, HBEGF, HDAC4, HDAC5, HECTD2, HEPH, HERC4, HES1, HES4, HILPDA, HIVEP3, HK2, HOMER1, HS6ST1, HSD11B1, HSD17B11, HSDL2, HSPA14, HSPB3, HSPB6, HTATSF1, ICAM5, ID1, ID4, IFNE, IGF1, IL1R2, IL27RA, IL36R, IL6, IMP4, IMPA2, ING2, INMT, INPP5A, INPP5K, INSIG2, IPO4, IPPK, IRAG1, IRAK3, ISCA1, ISG20, ISG20L2, ISLR2, ISYNA1, ITGA7, ITGA8, ITGA9, ITIH3, ITIH5, ITPRIP, IVNS1ABP, JARID2, JKAMP, JOSD1, KANSL2, KBTBD2, KBTBD8, KCND3, KCNG1, KCNH1, KCNIP2, KCNK2, KCNQ3, KCNT2, KCTD12, KCTD5, KDM4D, KIAA0040, KIF13B, KIF2A, KLB, KLC2, KLF10, KLF13, KLF4, KLHDC2, KLHDC8B, KLHL18, KLHL2, KLHL26, KLHL30, KLHL31, KMO, KRI1, KRT34, KRT4, KSR1, L2HGDH, LAMA4, LARP4, LARP4B, LBP, LCMT2, LEAP2, LEP, LETM1, LIF, LIN7C, LIPE, LMBR1, LNPEP, LOC728392, LOXL2, LPCAT1, LPCAT3, LPIN2, LPIN3, LPL, LRFN5, LRP10, LRP4, LRRC15, LRRC4, LRRC41, LRRC47, LRRC8B, LRRC8C, LSAMP, LSG1, LTBP3, LTV1, LUC7L, LUM, LYAR, LYPD1, MAF1, MAK16, MAOA, MAP2, MAP2K2, MAP3K10, MAP3K4, MAP3K8, MAP7, MAPK8IP1, MARS2, MATCAP1, MATN2, MB21D2, MBD2, MBD4, MDK, ME1, MEDAG, MESP1, MEST, METAP2, METTL1, METTL3, MFAP4, MFSD12, MFSD2A, MIA3, MICAL3, MIF4GD, MIOS, MLLT11, MLXIP, MMP16, MMRN2, MOAP1, MOB1B, MOCS1, MOCS3, MOXD1, MPHOSPH6, MRAP, MRO, MRTO4, MSRB1, MSTN, MSTO1, MT1E, MT1G, MT1M, MT1X, MTERF3, MTFMT, MTMR10, MUC13, MUL1, MVD, MXI1, MXRA5, MXRA7, MYBBP1A, MYC, MYH11, MYL6B, MYLIP, MYOM1, MYOZ2, MYPN, N4BP2L2, NACAD, NALF1, NAT10, NATD1, NCBP1, NCKAP1L, NCS1, NECAB2, NECAB3, NEDD4, NFATC2, NFIX, NFKB1, NFKB2, NGFR, NHLRC3, NHSL1, NHSL2, NIFK, NIN, NIP7, NKX3-1, NLGN1, NLGN2, NLN, NOB1, NOC2L, NOC3L, NOC4L, NOL11, NOL6, NOLC1, NOM1, NOP2, NOP56, NOP58, NOTCH2, NOTCH3, NPR1, NQO1, NR1H3, NR3C1, NR4A1, NR4A3, NRCAM, NRIP1, NRP1, NRXN3, NSDHL, NSMF, NSUN2, NT5C3A, NT5DC3, NTRK1, NTRK2, NUDT13, NUDT19, NUDT3, NUDT6, NUFIP1, NUMB, NUPR1, NXF1, NXT1, OAS1, ODC1, OGFOD1, OLFML1, OLFML2A, OPN3, OR51E2, ORC1, OSBP2, OSBPL11, OSBPL3, OSGIN1, OTUD3, P4HA2, P4HA3, PA2G4, PACS1, PACSIN2, PAFAH1B3, PAG1, PAK1IP1, PAK2, PALB2, PALMD, PANX1, PARM1, PARS2, PAXBP1, PCK1, PCOLCE2, PDCD11, PDE11A, PDE3A, PDE3B, PDE4D, PDE8A, PDE8B, PDIK1L, PDK3, PDLIM4, PDPN, PDZD8, PEAK1, PECR, PER1, PER2, PES1, PEX19, PEX2, PEX5L, PFKFB3, PFKP, PGAM5, PGAP1, PGBD1, PGM2L1, PHF20, PHLDA1, PHYHIPL, PI15, PI16, PIGW, PIH1D2, PIK3R3, PINX1, PIP5K1C, PITHD1, PITPNB, PITPNC1, PITPNM2, PITRM1, PLA2G12A, PLA2G2A, PLAT, PLCL2, PLCXD3, PLEKHG6, PLEKHH1, PLIN1, PLIN4, PLN, PLOD2, PLXDC1, PLXNA2, PMAIP1, PMEPA1, PMPCA, PNN, PNO1, PNPLA2, PNPLA3, POC1B-GALNT4, POFUT1, POLR1A, POLR1B, POLR1C, POLR2D, POLR2H, POLR3F, POLR3K, POM121C, PPAN, PPARA, PPARG, PPARGC1A, PPARGC1B, PPAT, PPME1, PPP1R12B, PPP1R14A, PPP1R14C, PPP1R36, PPP1R8, PPP2R1B, PPP2R5C, PPTC7, PRDM16, PRELP, PRKAB1, PRKAR2B, PRKD1, PRKDC, PRMT2, PRPF4, PRPS1, PRPSAP1, PRR19, PRR3, PRR5, PRRG4, PRTG, PSG4, PSG5, PSMD12, PSME3, PSPC1, PTDSS1, PTGER3, PTGFRN, PTGS2, PTK2B, PTN, PTP4A1, PTPN1, PTPRJ, PTPRO, PUS1, PVR, PWP2, PXYLP1, PYGB, QSOX2, RAB20, RABGAP1, RABGGTB, RALB, RALBP1, RANBP2, RAP1GAP2, RAPH1, RARRES1, RBAK, RBL2, RBM12, RBM14, RBM14-RBM4, RBM17, RBM24, RBM33, RBM38, RBM39, RBP4, RCE1, RCL1, RCOR1, RDH5, RELB, RETSAT, RFTN1, RFTN2, RGS2, RGS5, RHOF, RILPL2, RIMKLB, RIMS1, RIMS2, RIN1, RIOK1, RIOK2, RMDN2, RND3, RNF125, RNF141, RNF152, RNF19A, RNF25, RNF31, RNF34, RNF4, RNPS1, ROBO1, RPL36A, RPP14, RPS6KA2, RPUSD2, RRN3, RRP1, RRP12, RRP15, RRP1B, RRP36, RRP9, RRS1, RSPO1, RSPO3, RSRC2, RTN3, RUNDC1, RUVBL1, S100A3, SAA2, SAA2-SAA4, SAMD11, SAMD4A, SAMD9, SAR1B, SBSPON, SCAMP5, SCARA5, SCD, SCO2, SDC1, SDC2, SDC3, SDC4, SDCBP2, SDE2, SEC14L2, SECTM1, SEL1L2, SELPLG, SEMA3C, SEMA3G, SERINC3, SERPINB2, SERPINB7, SFRP1, SGK1, SGTB, SH3TC1, SHB, SHISA2, SHMT1, SHROOM2, SIGMAR1, SIK1, SIK2, SIK3, SIPA1L2, SIX2, SLBP, SLC10A3, SLC12A7, SLC16A2, SLC18A2, SLC19A2, SLC19A3, SLC20A1, SLC22A23, SLC22A4, SLC22A5, SLC25A1, SLC25A15, SLC25A17, SLC25A20, SLC25A30, SLC25A51, SLC27A3, SLC2A13, SLC2A4, SLC2A4RG, SLC35B1, SLC35E1, SLC35E4, SLC38A12, SLC38A4, SLC38A6, SLC39A6, SLC3A2, SLC6A17, SLC6A9, SLC7A1, SLC7A10, SLC7A5, SLC7A7, SLCO1C1, SLMAP, SMAD1, SMC5, SMOX, SNAP23, SNRNP35, SNRNP48, SNRPD1, SNRPF, SNTA1, SOCS2, SORBS1, SORT1, SOS1, SOWAHC, SPATA33, SPATA9, SPHK1, SPINT2, SPIRE1, SPNS2, SPOCK1, SPON1, SPTLC2, SRA1, SRCIN1, SRD5A1, SRPRB, SRR, SRSF2, SRSF7, SRXN1, SS18L1, SS18L2, SSTR1, ST3GAL1, ST3GAL4, ST3GAL6, ST6GALNAC2, STAC2, STAMBPL1, STAT2, STAT4, STAT5A, STBD1, STC1, STC2, STEAP2, STIP1, STK3, STKLD1, STON1, STON1-GTF2A1L, STRA6, STX7, SUB1, SUCLA2, SURF6, SWAP70, SYAP1, SYN2, SYNE1, SYNPO2, SYPL2, SYTL3, SYTL4, TACC2, TANC2, TANK, TAS2R1, TBX3, TCEAL3, TCEAL4, TCF4, TCF7L2, TEX2, TEX261, TF, TFE3, TFPI2, TGFBI, TGM2, TGS1, THRSP, THSD7A, TIGD2, TIMM22, TIMM50, TIMP4, TLE2, TLE4, TLE6, TM7SF2, TMBIM1, TMBIM4, TMED5, TMEM120B, TMEM135, TMEM168, TMEM170B, TMEM177, TMEM201, TMEM41A, TMEM53, TMEM63A, TMEM87A, TMEM97, TMT1B, TMTC1, TMX3, TNFAIP2, TNFAIP3, TNFRSF11A, TOE1, TOM1, TOM1L1, TOP1, TPD52L2, TPRG1L, TPRN, TRABD2A, TRAF3IP2, TRAFD1, TRHDE, TRMT6, TRNT1, TRPC6, TSC22D1, TSPAN14, TSPYL2, TSPYL4, TSR1, TTC39B, TTC39C, TTC4, TTC9, TTI2, TTL, TUBB2A, TUBB3, TXLNG, TXNDC17, UBASH3B, UBE2E1, UBE2O, UBE2QL1, UBE3A, UBE3C, UBOX5, UBR5, UCK2, UCP2, UGGT1, UGT1A1, UGT1A10, UGT1A3, UGT1A4, UGT1A5, UGT1A6, UGT1A7, UGT1A8, UGT1A9, UHMK1, ULBP3, UNC50, UNKL, UPF1, UQCRC1, UQCRC2, URB1, URB2, USP2, USP31, USP36, USP38, USP45, USP53, USP7, USPL1, UTP15, UXS1, VAMP4, VCPKMT, VEGFA, VKORC1L1, VMA21, VPS4B, VSTM2L, WDFY3, WDR3, WDR43, WDR55, WDR89, WDTC1, WFS1, WNT5B, WNT7B, XIRP1, XPO5, YPEL3, YRDC, YTHDF2, ZBED3, ZBTB2, ZBTB24, ZBTB35, ZBTB47, ZBTB9, ZC3H12C, ZDBF2, ZFAND5, ZFC3H1, ZFPM2, ZKSCAN2, ZKSCAN5, ZKSCAN7, ZMYND19, ZNF117, ZNF134, ZNF195, ZNF200, ZNF23, ZNF239, ZNF263, ZNF273, ZNF28, ZNF304, ZNF347, ZNF442, ZNF462, ZNF468, ZNF469, ZNF473, ZNF551, ZNF557, ZNF569, ZNF584, ZNF596, ZNF597, ZNF697, ZNF746, ZNF761, ZNF92, ZNHIT6, ZNRF3, ZPR1, ZSCAN32, ZSWIM5
Column: 12864_2021_7584_MOESM2_ESM.xlsx-Sheet1-gene
Caption: regulating the greatest number of the genes were highlighted in each module (Fig. 6). Hsa-mir-**2**  Additional file 2

Paper: PMC8035768
